Gene lists read by software from the paper's tables and supplementary files (Rummagene). Names were converted to human gene symbols, whatever the organism studied; row order is not kept.

Genes (5): DHFR, GPX4, GCH1, DHODH, SLC7A11
Column: 41419_2022_Article_5070.nxml--Gene
Caption: There are four major anti-ferroptosis pathways (Fig. **2**)  Cellular localization and function of ferroptosis resistance genesSLC7A11GPX4FSP1DHODHDHFRGCH1

Paper: PMC9315842
